Paper: PMC3405210
Source: Rummagene, which extracts columns of genes from supplementary tables. Genes are given as human symbols even where the study used another organism, and not in the table's order.

Column: bjc2012269x5.xls-Proliferation_signature-Unnamed_1
Caption: Click here for additional data file
Genes (103): ABCC5, ANLN, ASF1B, ATOSA, AURKA, BIRC5, BUB1, BUB1B, BUB3, CASP3, CCNA2, CCNB2, CCNF, CDC25C, CDCA5, CDCA8, CDK1, CDKL5, CENPA, CENPF, CENPM, CENPQ, CENPU, CKAP2, CKAP2L, CKS1B, CKS2, DDIAS, DEPDC1B, DLGAP5, DONSON, EFHC1, EIF4A2, ESCO2, EXO1, EZH2, FANCA, FANCI, FEN1, FOXM1, G2E3, GAS2L3, GTSE1, H2AC6, H2AX, HJURP, HMMR, JPT1, KIF20B, KIF22, KIF23, KIFC1, LMNB1, MAD2L1, MAPK13, MELK, MET, MND1, MZT1, NCAPD3, NCAPH, NLRP2, NUF2, NUSAP1, PCLAF, PHTF2, PIMREG, PLK1, POC1A, PRIM1, PRIM2, PRR11, PSRC1, PWP1, RANGAP1, RFC2, RRM1, RRM2, RUMY2, SACK1D, SKA3, SMC4, SPAG5, SPDL1, TACC3, TIMP1, TOP2A, TPX2, TRIP13, TSN, TUBA3D, TUBA4A, TUBB, TUBB2B, TUBB4B, TYMS, UBE2C, UBE2T, USP1, WSB1, YWHAH, ZNF587, ZNHIT2

Column: bjc2012269x6.xls-Sheet1-Target
Caption: Click here for additional data file
Genes (10): BUB1B, CCNA2, CCNB2, FANCI, MELK, NCAPH, RRM2, SKA3, UBE2C, UBE2T
